Gene lists read by software from the paper's tables and supplementary files (Rummagene). Names were converted to human gene symbols, whatever the organism studied; row order is not kept.

Genes (10): CNP, FGFR4, IL6, KDR, NPPA, NPPB, NPR1, NPR3, SERPINE1, TF
Column: 1465-9921-10-30.nxml--Gene_Product
Caption: quantified spectrophotometrically. The integrity of the RNA was studied by gel electrophoresis on a **1**  Sequences of oligonucleotides used as forward and reverse primers for real-time RT-PCRAmphiregulinANPBNPCNPFGFR4IL-6NPR-ANPR-BNPR-CPAI-1TFVEGFR2β-actin

Paper: PMC2681457
